Paper: PMC12719510
Source: Rummagene, which extracts columns of genes from supplementary tables. Genes are given as human symbols even where the study used another organism, and not in the table's order.

Column: fimmu-16-1669688.nxml-Table_1-Cytokine
Genes (7): IL2 JAK2 IL11 EPO IL3 JAK1 IL6

Column: fimmu-16-1669688.nxml-Table_2-Molecule
Genes (8): STAT5B TYK2 STAT2 STAT3 STAT4 JAK3 STAT6 PTPN2

Column: Table1.pdf-16-Unnamed_0
Genes (8): TYK2 STAT6 STAT4 JAK1 STAT2 JAK3 STAT5B JAK2
